Paper: PMC3520963
Source: Rummagene, which extracts columns of genes from supplementary tables. Genes are given as human symbols even where the study used another organism, and not in the table's order.

Column: pone.0048637.pdf-0-Unnamed_0
Genes (10): PLXND1, PLXNA1, PLXNA3, SEMA3A, SEMA3B, SEMA3F, PLXNA2, NRP1, SEMA3C, NRP2

Column: pone.0048637.s008.doc-0-Gene
Caption: in predicted promoters for each SEMA3 and Plexin gene [12]–[15]. As listed in Supplementary **Table S3**  Putative SOX4 and E2F1 binding sites (position from the transcription starting sites). (DOC)  Click here for additional data file
Genes (9): PLXND1, PLXNA2, NRP1, SEMA3B, PLXNA3, SEMA3A, SEMA3C, SEMA3E, SEMA3F
